Paper: PMC9450374
Source: Rummagene, which extracts columns of genes from supplementary tables. Genes are given as human symbols even where the study used another organism, and not in the table's order.

Column: 13045_2022_1348_MOESM4_ESM.docx-0-Additional_file_4_Table_S3_Antibodies_used_for_western_blotting
Caption: transfer onto polyvinylidene fluoride membranes and incubation with the indicated primary antibodies (Additional file **4**)  Additional file 4: Table S3. Antibodies used for Western blotting
Genes (11): PDK1, BPTF, HK2, SLC2A1, CCND1, BIN1, UBE2O, LDHA, PKM, HIF1A, VIM
